Paper: PMC12537173
Gene lists read by software from the paper's tables and supplementary files (Rummagene). Names were converted to human gene symbols, whatever the organism studied; row order is not kept.

Column: medi-104-e45295-s001.xls-Table_S1-Supplementary_Table_S1_The_Succinylation_genes
Genes (19): H2AX, CPT1A, PGAM1, HADHA, SDHA, TAGLN2, KAT2A, LDHA, SIRT5, HAT1, GLS, SOD1, ACOX1, S100A10, FBN1, CTBP1, PKM, ENO1, OGA

Column: medi-104-e45295-s001.xls-Table_S1-Unnamed_1; medi-104-e45295-s001.xls-Table_S2-Supplementary_Table_S2_Instrumental_variables_for_Succinylation_genes; medi-104-e45295-s001.xls-Table_S2-Unnamed_24; medi-104-e45295-s001.xls-Table_S3-Supplementary_Table_S3_MR_Effects_for_each_instrumental_variable; medi-104-e45295-s001.xls-Table_S4-Supplementary_Table_S4_All_MR_Method_effects_of_Succinylation_genes_on_PAH
Genes (10): S100A10, GLS, HAT1, CPT1A, LDHA, CTBP1, ENO1, FBN1, PGAM1, TAGLN2
